Gene lists read by software from the paper's tables and supplementary files (Rummagene). Names were converted to human gene symbols, whatever the organism studied; row order is not kept.

Genes (983): AADAT, ABCA2, ABCB1, ABCD2, ABCG2, ABLIM1, ABTB2, ACTG2, ACTN1, ACVR1, ADAMTS1, ADAMTS5, ADAMTS9, ADAMTSL4, ADARB1, ADCYAP1, ADGB, ADGRA2, ADGRA3, ADGRB1, ADGRE5, ADGRG6, ADGRL2, ADRA2A, AEBP1, AFAP1L2, AFF3, AGAP1, AGAP3, AGRN, AHR, AIF1L, AJUBA, AK5, ALB, ALDOC, AMH, AMIGO2, ANGPT2, ANGPTL1, ANGPTL6, ANKRD28, ANKRD35, ANKRD6, ANKS6, ANO5, ANPEP, AOAH, AOPEP, APBB2, APELA, APOD, APOL4, ARHGAP20, ARHGAP32, ARHGAP42, ARHGEF10, ARHGEF17, ARHGEF25, ARHGEF28, ARL5C, ARL9, ARRDC4, ASIC1, ASL, ASRGL1, ASXL3, ATP1A3, ATP1B1, ATP2C2, AVPR1A, AXIN2, AZIN2, B3GALT1, BACE1, BACE2, BACH2, BAIAP3, BEND6, BFSP1, BHLHE22, BHLHE23, BHLHE40, BICDL1, BLMH, BMF, BMP3, BMP4, BMP8B, BMPR1B, BMPR2, BOC, C12orf75, C19orf33, C1orf21, C2CD4B, C2orf66, C9orf40, CACFD1, CACNA2D2, CACNB4, CADM1, CADM2, CALD1, CALN1, CAMK2D, CAPSL, CASP3, CBLN2, CCDC138, CCDC141, CCDC170, CCDC178, CCDC181, CCDC50, CCDC85A, CCNE1, CCR1, CCR4, CCR9, CD109, CD19, CD1A, CD1B, CD1E, CD248, CD28, CD300E, CD34, CD5, CD6, CD79B, CD84, CD99, CDC50B, CDH2, CDH4, CDK18, CDK20, CDKL5, CDON, CDX1, CEBPA, CELF5, CENPU, CENPV, CEP70, CES5A, CFAP20DC, CFD, CFH, CFHR3, CGNL1, CHN2, CHRDL1, CHRNA9, CIB2, CIMAP1B, CISH, CKS2, CLCA1, CLCA2, CLCF1, CLCN3, CLEC12A, CLEC12B, CLEC1B, CLEC2L, CLIC3, CLMB, CLMN, CMTM8, CNN3, CNTNAP1, COCH, COL18A1, COL4A1, COL4A2, COL5A1, COLGALT2, COLQ, CORO7-PAM16, CPED1, CR1, CR2, CRACDL, CREB3L1, CREB3L3, CRLF2, CSMD1, CSN1S1, CSNK1G3, CSNK2A2IP, CSPP1, CTBP2, CTNND1, CTSW, CTTN, CUX2, CYP2J2, CYSLTR2, CYTIP, DAAM2, DAB1, DAB2, DBH, DCHS2, DDI1, DDIAS, DDX4, DENND2B, DENND2D, DENND5A, DES, DGCR6, DHRS3, DHX32, DIAPH2, DIPK1B, DISC1, DISP1, DKK3, DMD, DNAAF11, DNAAF9, DNTT, DOCK9, DPEP2, DPF1, DPP4, DRAM1, DRAXIN, DRC7, DRP2, DSEL, DTX1, DYRK3, EBF1, ECE1, EDAR, EDN2, EDNRB, EEIG2, EFHC2, EFNA1, EFNA4, EHD2, EHD3, EIF5A2, EMX1, ENAM, ENG, ENPEP, ENPP6, EPHA3, EPHA4, EPHA7, EPHB6, EPOP, EPS8L2, EPSTI1, ERICH4, ERMN, ERMP1, ERVFRD-1, ETS2, EVA1A, EVA1B, EZHIP, F13A1, F3, FADS3, FAM124B, FAM163B, FAM171A2, FAM20C, FANCC, FANK1, FARP2, FBN1, FBXO16, FCRL4, FER, FERMT2, FGD2, FGF13, FGF20, FGFR3, FHDC1, FLNB, FLRT2, FLRT3, FNDC11, FNDC3B, FOCAD, FOXC2, FOXF1, FOXL1, FPGT-TNNI3K, FREM3, FRMD4A, FRMD6, FRY, FSD1L, FST, FSTL4, FYB1, FZD3, FZD8, GAB1, GABARAPL1, GALC, GAMT, GAREM1, GATA3, GATA6, GDF7, GFRA3, GIMAP1, GIMAP4, GIMAP8, GIPR, GJA1, GLI2, GLYATL1, GNAI1, GNAO1, GNLY, GNPDA1, GOLIM4, GP5, GPA33, GPC1, GPC5, GPR137C, GPR150, GPR153, GPR158, GPR171, GPR176, GPR27, GPR37, GPR68, GPR85, GPRC5C, GPSM1, GPSM2, GRAMD2A, GRAP2, GREB1L, GRIK5, GRINA, GRIP1, GSTA4, GTSF1, GUCY1A1, GUCY1B1, HACE1, HAGHL, HAL, HCAR2, HECTD2, HEG1, HEMGN, HENMT1, HFM1, HGF, HGFAC, HGSNAT, HHAT, HIVEP3, HOMER1, HOXA4, HOXA9, HOXC10, HRH2, HRH4, HS6ST1, HS6ST3, HSF4, HSPB1, HYI, ICOS, IGF1, IGF1R, IGF2BP2, IGFBP5, IKZF2, IL2RA, IL32, IL36G, IL7R, INA, INPP4B, IQCJ, IQCN, IRAG2, IRAK3, IRX1, ISM1, ITGA2, ITGA3, ITPKA, JAG2, JAKMIP2, JCAD, JCHAIN, JSRP1, KAZN, KCNA2, KCNA3, KCNC4, KCNJ2, KCNK17, KCNK3, KCNK5, KCNMB2, KCNQ3, KCNS1, KCNT2, KCTD1, KCTD3, KDELR3, KDM7A, KIAA0040, KIAA1217, KIFC2, KIRREL1, KIRREL2, KLF11, KLF6, KLF9, KLHL14, KLK1, KLRC2, KLRC3, KLRC4, KLRF2, KLRK1, KRT1, KRT18, KRT2, KRT72, KRT73, L3MBTL4, LACC1, LAMA4, LAMB1, LANCL3, LAPTM4B, LBH, LDAF1, LDOC1, LFNG, LGALS12, LGALS3BP, LHPP, LIMCH1, LIME1, LIN28B, LMTK3, LPAR5, LPO, LRATD1, LRATD2, LRIG1, LRP2BP, LRRC1, LRRC3, LRRC4C, LRRC56, LSAMP, LTBP1, LURAP1, LYPD3, MAD2L2, MAF, MAL, MAMDC2, MAP3K20, MAP7D2, MARCHF3, MAST2, MAT1A, MB21D2, MBOAT2, MCF2, MCF2L, MCOLN3, MDFI, MDFIC, ME3, MEFV, MEIS2, MERTK, METAP1D, METTL24, MEX3D, MIB1, MICAL2, MICAL3, MICU3, MIPEP, MISP, MISP3, MMP11, MMP15, MOB3B, MOCS1, MOK, MORN2, MOV10L1, MPIG6B, MPP7, MTCL1, MTCL3, MTMR11, MTURN, MTUS1, MTUS2, MVB12B, MYCBPAP, MYCN, MYLK4, MYO1A, MYO6, MYO7B, MYRFL, MYT1, NACAD, NBPF19, NCOA4, NCR1, NCR3, NDFIP1, NDRG1, NDST3, NECTIN1, NECTIN3, NEDD4L, NEK1, NEK10, NFKBIA, NIBAN1, NINL, NIPAL2, NIPSNAP3B, NKD2, NKX3-2, NLGN4Y, NLRP11, NMUR1, NNMT, NOD2, NPAS1, NPHP1, NPTX2, NPY, NR3C2, NRBP2, NRCAM, NREP, NSUN7, NT5C1B, NT5E, NT5M, NTNG1, NTRK3, NUDT10, NUDT14, NUDT4, NXF3, OCLN, OLIG1, OPLAH, OPRM1, OR13A1, OR1J1, OR1L8, OR1N1, OR1Q1, OR4D1, OSM, OSR2, OTUD7A, OXNAD1, P2RX6, P2RY1, PAFAH1B3, PAFAH2, PAIP2B, PALD1, PALLD, PALM, PAM, PARM1, PARP8, PATJ, PCDH15, PCDH18, PCDHB11, PCED1B, PCSK6, PDE3B, PDE4D, PDE9A, PDGFD, PDGFRB, PDK2, PDLIM5, PDZD2, PDZRN3, PEBP1, PHACTR2, PHF21B, PHKA1, PHLDA1, PHLDB2, PI15, PIGZ, PIM1, PITPNM2, PIWIL1, PKD2, PKDREJ, PKIB, PLAGL1, PLAU, PLCB1, PLCL1, PLCL2, PLD1, PLEK, PLGLB1, PLK2, PLPPR3, PLPPR5, PLS3, PMCH, PNMA3, POU4F1, PPARA, PPDPF, PPM1L, PRAG1, PRAM1, PRAME, PRCP, PRDM1, PRDX2, PRELID3A, PREX1, PRKAR2B, PRKCA, PRKCB, PRKD1, PRKD3, PRKG1, PRLR, PROK2, PROM1, PRR15, PRR18, PRR36, PRRT4, PRSS1, PRSS12, PRSS51, PRSS55, PRSS57, PSEN2, PTCH1, PTER, PTGER2, PTGFRN, PTPN3, PTPRG, PTPRK, PURG, RAB11FIP1, RAB18, RAB38, RAB3C, RAB3D, RAG1, RAG2, RAI2, RALGPS1, RALGPS2, RAMACL, RAMP1, RAPGEF4, RASAL2, RASD1, RASGEF1B, RASGRP1, RASGRP3, RASL11B, RASSF6, RBM20, RBMS3, RCAN1, RCAN3, RCOR2, RDX, RETREG1, RFPL4A, RFPL4AL1, RGMB, RGPD1, RGPD2, RGPD3, RGPD4, RGPD5, RGPD6, RGS12, RGS17, RGS9, RHOB, RHOV, RIDA, RIMS3, RLN2, RMDN2, RND3, RNF144B, RNF152, RNF157, ROBO3, ROPN1L, ROR1, RORA, RORC, RPA4, RPS4Y2, RPS6KA2, RRAS, RRAS2, RSPH4A, RTN4RL1, RTP4, RTP5, RUBCNL, RUNX1T1, SACK1G, SAMD10, SAMD13, SAMD15, SAMD3, SARDH, SCAND3, SCN3A, SCUBE2, SCUBE3, SEC14L2, SEL1L3, SELENOW, SELPLG, SEMA3A, SEMA5A, SEMA6C, SEMA7A, SEPTIN11, SEPTIN5, SERINC2, SERINC5, SERTM2, SESTD1, SETD7, SGMS2, SH2D1A, SH3BGR, SH3PXD2B, SHISA2, SHOC2, SHOX2, SIAH3, SIGLEC7, SIK3, SIMC1, SIRPB2, SIT1, SKAP1, SLAMF6, SLC12A7, SLC16A8, SLC16A9, SLC17A3, SLC19A2, SLC22A23, SLC25A15, SLC30A4, SLC36A4, SLC38A3, SLC40A1, SLC41A1, SLC44A1, SLC44A3, SLC4A10, SLC4A4, SLC4A7, SLC5A12, SLC6A3, SLC7A11, SLC8A1, SLCO4A1, SLCO4C1, SLFN12, SLFN12L, SLFN13, SLIT1, SLITRK1, SLITRK2, SLITRK5, SMARCA1, SMOX, SMPD3, SMPDL3A, SNORC, SNRPN, SNTA1, SNURF, SNX25, SNX7, SOCS2, SOCS6, SORBS2, SORBS3, SPAG6, SPATA16, SPEF2, SPINK2, SPINT2, SPRED2, SPSB1, SPTBN5, SST, SSTR1, ST18, STAT4, STATH, STK31, STK32B, STK32C, STOX2, SULT1A4, SULT1E1, SUMO4, SUPT3H, SUSD2, SYDE1, SYDE2, SYN1, SYNM, SYT11, TAB2, TAC3, TANC1, TANC2, TARS3, TBC1D4, TBC1D9, TBL1X, TC2N, TCF7L2, TCHH, TESC, TESMIN, TET2, TEX19, TFEB, TGFB1, TGFB1I1, THEM6, THEMIS2, THNSL2, TIMP1, TINAGL1, TJP2, TLR1, TLR2, TLR5, TLR6, TMEFF1, TMEM119, TMEM144, TMEM178A, TMEM200A, TMEM231, TMEM232, TMEM26, TMEM268, TMEM38B, TMEM52B, TMEM62, TMEM65, TMEM88, TMEM97, TMPRSS3, TMTC2, TNFRSF19, TNFRSF21, TNFSF10, TNFSF12, TNN, TNNT3, TNS3, TOM1L1, TP53AIP1, TP53INP1, TPBG, TPSAB1, TPSD1, TPST1, TRADD, TREML2, TRIM71, TRPA1, TRPS1, TSHR, TSLP, TSPAN16, TSPAN7, TTC23, TTC28, TTC29, TTC39C, TTC9, TTLL7, TWIST1, TXNRD3, UBE2T, UCHL1, UGGT2, UNC13B, UNC5C, USP18, USP2, USP43, USP44, USP46, UST, VASN, VAV2, VIPR1, VIT, VOPP1, VPS37D, VSX1, VWCE, WDR93, WFDC1, WFDC13, WFDC3, WFIKKN1, WFS1, WNT3, WNT5A, WNT9A, WWC2, WWC3, XDH, XG, XPNPEP2, XYLB, ZBED3, ZBTB16, ZBTB38, ZG16B, ZMYND10, ZNF135, ZNF223, ZNF311, ZNF418, ZNF571, ZNF608, ZNF697, ZNF704, ZSCAN1, ZSCAN12, ZSCAN23, ZSCAN9, ZSWIM5
Column: pnas.2120787119.sd07.xlsx-Sheet1-Dataset_S7_Significantly_differentially_expressed_genes_between_G2_and_GATA3_WT_T-ALL

Genes (78): AKT1, ARID1A, ARID1B, ASXL1, BCL11B, BCOR, BRAF, CCND3, CDKN1B, CDKN2A, CHD4, CIC, CNOT3, CREBBP, CTCF, DDX3X, DNM2, DNMT3A, EED, EP300, ETV6, EZH2, FBXW7, FLT3, GATA3, IDH2, IKZF1, IL7R, INO80E, JAK1, JAK3, KDM6A, KMT2A, KMT2C, KMT2D, KMT2E, KRAS, LEF1, MED12, MGA, MTOR, MYB, MYCN, NCOR2, NF1, NOTCH1, NOTCH3, NRAS, OBSCN, PHF6, PIK3CD, PIK3R1, PTEN, PTMA, PTPN11, PTPRC, RASGRP2, RPL10, RPL22, RPL5, RUNX1, SATB1, SETD1B, SETD2, SH2B3, SMARCA4, SPEN, STAT5A, STAT5B, SUZ12, TCF7, TP53, U2AF1, USP7, USP9X, WT1, ZFP36L2, ZNF292
Column: pnas.2120787119.sd04.xlsx-Sheet1-Dataset_S4_Functional_categories_of_gene_mutations; pnas.2120787119.sd05.xlsx-Sheet1-Unnamed_2; pnas.2120787119.sd06.xlsx-Gene_mutations-Subtype-Dataset_S6A_Co-occurrence_and_exclusivity_correlation_between_gene_mutations_and_T-ALL_subtypes; pnas.2120787119.sd06.xlsx-Gene_mutation-Gene_mutation-Dataset_S6C_Co-occurrence_and_exclusivity_correlation_between_gene_mutations; pnas.2120787119.sd06.xlsx-Gene_mutation-Gene_mutation-Unnamed_1

Genes (7): C2, C3, C4A, C5, C6, C7, C9
Column: pnas.2120787119.sd04.xlsx-Sheet1-Unnamed_2

Genes (84): AKT1, ARID1A, ARID1B, ASXL1, BAG6, BCL11B, BCOR, BRAF, C6orf47, CCND3, CDKN1B, CDKN2A, CHD4, CIC, CLIC1, CNOT3, CREBBP, CTCF, DDX3X, DNM2, DNMT3A, EED, EP300, ETV6, EZH2, FBXW7, FLT3, GATA3, GPANK1, IDH2, IKZF1, IL7R, INO80E, JAK1, JAK3, KDM6A, KMT2A, KMT2C, KMT2D, KMT2E, KRAS, LEF1, MED12, MGA, MSH5, MTOR, MYB, MYCN, NCOR2, NF1, NOTCH1, NOTCH3, NRAS, OBSCN, PHF6, PIK3CD, PIK3R1, PRB3, PTEN, PTMA, PTPN11, PTPRC, RASGRP2, RPL10, RPL22, RPL5, RUNX1, SATB1, SETD1B, SETD2, SH2B3, SMARCA4, SPEN, STAT5A, STAT5B, SUZ12, TCF7, TP53, U2AF1, USP7, USP9X, WT1, ZFP36L2, ZNF292
Column: pnas.2120787119.sd05.xlsx-Sheet1-Unnamed_3

Genes (1431): AARSD1, ABCA2, ABCA7, ABCB1, ABCC1, ABCC5, ABCG2, ABHD14B, ABHD4, ACACA, ACER2, ACP5, ACSF2, ACTL6A, ACTN1, ACVR1B, ADAM12, ADAMTS17, ADAP1, ADK, AFAP1L1, AFF3, AGFG2, AGPAT2, AGTPBP1, AHCY, AHR, AIM2, AKAP12, AKAP7, AKT3, ALCAM, ALDH1B1, ALDH2, ALDOC, ALG8, ALOX5AP, ALPK1, ALS2CL, ANGPT1, ANGPTL2, ANKRD50, ANLN, ANO6, ANXA1, ANXA2, ANXA4, ANXA9, AP1S2, AP3S1, APLP2, APOE, APP, APPL2, AQP11, AQP9, AR, ARHGAP11A, ARHGAP11B, ARHGAP18, ARHGAP19, ARHGAP26, ARHGAP6, ARHGEF10L, ARHGEF12, ARID5A, ARID5B, ARL11, ARL5C, ARMC7, ARMCX1, ARPP21, ARRB1, ARRDC3, ARRDC4, ARSB, ARSI, AS3MT, ASAH1, ASF1B, ASNS, ASPH, ASPM, ASS1, ATAD5, ATF3, ATG4C, ATIC, ATL2, ATP10A, ATP10D, ATP13A2, ATP1B1, ATP1B3, ATP2B4, ATP6V0A1, ATP8B4, ATRNL1, ATXN1, ATXN7L1, AURKB, B3GNT5, B4GALT4, B4GALT6, BACE1, BACH2, BCAT1, BCL11A, BCL11B, BCL2, BCL2L1, BCL2L11, BCL2L14, BCL6, BDH2, BEX4, BGN, BHLHE40, BIN1, BIN2, BIRC5, BKGD, BLK, BLTP1, BMAL1, BMF, BMP7, BMPR2, BNIP3, BRCA1, BRCA2, BRIP1, BST1, BTK, BTLA, BUB1, BUB1B, BUB3, C16orf54, C18orf54, C1GALT1, C1R, C1orf162, C1orf54, CA2, CACNA1E, CAD, CALCOCO1, CALCRL, CAMK1, CAMK1D, CAMK4, CAMKK1, CAMKV, CAPG, CAPN5, CARD11, CARD6, CASD1, CASP1, CASP12, CBFA2T3, CBL, CBLB, CBX4, CBX5, CCDC112, CCDC34, CCDC38, CCDC8, CCL15, CCL18, CCL23, CCL3, CCL3L1, CCL3L3, CCL4, CCL4L2, CCL5, CCNA2, CCNB1, CCNB2, CCND2, CCND3, CCNE2, CCNF, CCNG2, CCR4, CCR9, CCRL2, CCT3, CCT6A, CCT8, CD180, CD2, CD200R1, CD200R1L, CD247, CD274, CD28, CD34, CD37, CD3D, CD3E, CD3G, CD4, CD44, CD48, CD5, CD53, CD6, CD63, CD69, CD7, CD72, CD79B, CD82, CD8A, CD8B, CD9, CD93, CDC25A, CDC25C, CDC6, CDCA2, CDCA3, CDCA5, CDCA8, CDH1, CDH23, CDH24, CDIN1, CDK5RAP2, CDKN1A, CDKN2D, CDR2, CDT1, CDV3, CELSR1, CENPC, CENPE, CENPF, CENPH, CENPI, CENPK, CENPM, CENPN, CENPP, CEP55, CEP72, CEP97, CERK, CHAF1A, CHAF1B, CHCHD3, CHCHD7, CHD1, CHEK1, CHEK2, CHN2, CHRNA9, CHRNB1, CHST10, CHST11, CISH, CKAP2L, CKS1B, CKS2, CLCF1, CLDN12, CLEC12A, CLEC2D, CLEC4E, CLK3, CLNK, CLSPN, CMPK2, CMTM7, CNRIP1, COLQ, CORO2A, CORO7, COX5A, COX7B, COXFA4, CPA3, CPD, CPEB4, CPNE2, CREG1, CRIM1, CRIP1, CRISPLD1, CRYZL1, CSF1R, CSF2RB, CSF3R, CSGALNACT1, CSGALNACT2, CSPP1, CST3, CST7, CTBP2, CTLA4, CTNND1, CTPS1, CTSG, CTSO, CTSS, CTSW, CYCS, CYFIP1, CYFIP2, CYP2J2, CYP51A1, CYTH4, CYTIP, DACH1, DAPP1, DBI, DCK, DCLK2, DCUN1D1, DEF8, DEGS2, DENND2D, DENND3, DENND4A, DENND5A, DEPDC1, DGKA, DGKD, DGKE, DGKZ, DHCR7, DHDH, DHFR, DHRS11, DHRS3, DHX58, DIS3, DISP1, DKC1, DKKL1, DLGAP5, DNA2, DNAI4, DNAJB9, DNAJC9, DNMT1, DNMT3B, DNTT, DOCK1, DOCK7, DPP4, DPY19L1, DPY30, DSCAM, DSCC1, DSE, DSN1, DST, DTL, DTX1, DUS4L, DUSP1, DUSP10, DUSP2, DUSP5, DUSP6, DUT, DYNLT3, DZIP1, E2F1, E2F2, E2F3, E2F4, E2F7, E2F8, EBI3, ECT2, EDEM1, EEA1, EEF2K, EGFL7, EGR1, EHD3, EIF2AK3, EIF2S1, EIF2S2, EIF4A2, ELK3, ELOVL7, EMCN, EMILIN2, EMP1, ENDOD1, ENG, ENGASE, ENPP5, ENTPD1, EPCAM, EPHB2, EPHB6, EPHX3, EPS8, ERC1, ERG, ERH, ERN1, ESAM, ESCO2, ESM1, ESR1, ESRP2, ETS1, ETS2, ETV6, EVL, EXO1, EXOC6B, EXOSC3, EXOSC8, EXOSC9, EYA1, EZR, F11R, F13A1, F2R, FABP5, FADS3, FAM111A, FAM78A, FANCD2, FAS, FASLG, FBL, FBXL12, FBXO5, FBXW8, FCER1G, FCGRT, FEN1, FES, FGD2, FGD5, FGF3, FGGY, FH, FIGNL1, FKBP3, FKBP4, FKBP5, FKBP9, FLT3, FMR1, FNBP1L, FOS, FOSB, FOSL2, FOXM1, FOXO3, FRMD4A, FSTL1, FUT8, FZD6, FZR1, G2E3, G6PC3, GAB2, GABARAPL1, GADD45B, GALC, GALNT12, GART, GATA2, GATA3, GATM, GBE1, GBP2, GBP3, GBP5, GBP6, GCA, GCNT1, GCNT2, GDPD1, GEM, GEMIN6, GFI1B, GFOD1, GFRA1, GGT5, GIMAP5, GINS1, GINS3, GK5, GLCCI1, GLIPR1, GLIS3, GLRX, GLUL, GM2A, GNA15, GNB4, GNG2, GNGT2, GNL3, GOLM1, GPR162, GPR171, GPRASP2, GPRASP3, GPX1, GRAP, GRAP2, GRAPL, GRB10, GRIA3, GRINA, GRN, GSK3A, GSR, GSTM1, GSTM3, GZMA, GZMB, HAAO, HAT1, HAUS1, HAUS5, HDAC4, HDAC7, HDGF, HEATR5A, HELLS, HES1, HEXA, HGF, HIRIP3, HIVEP2, HIVEP3, HK3, HLA-DMA, HLA-DOB, HLF, HMGCS1, HMGCS2, HMGN3, HMMR, HNF4A, HNMT, HOXA5, HOXA9, HPCAL1, HPSE, HS6ST1, HSD11B1, HSD3B7, HSDL1, HSP90AA1, HSPA9, HSPBAP1, HTR2A, HYLS1, ICA1, ID2, ID3, IDE, IDH3A, IDI1, IER2, IER3, IER5, IFI44, IFIH1, IFIT2, IFITM1, IFITM2, IFITM3, IFNGR1, IFNGR2, IFT25, IFT80, IGF2R, IGFBP4, IKZF3, IL10RA, IL10RB, IL12A, IL12RB2, IL15, IL17RB, IL18, IL18RAP, IL1R1, IL1R2, IL21R, IL31RA, IL6R, IL6ST, IL7R, IPCEF1, IPO11, IPO5, IPO7, IQGAP2, IRAK3, IRF1, IRF7, IRF9, IRGM, ITGA2B, ITGA4, ITGA9, ITGAM, ITGAX, ITGB2, ITGB4, ITGB5, ITGB7, ITIH5, ITK, ITM2A, ITPR1, ITPR2, ITPRIPL2, ITSN1, JAK3, JAKMIP1, JUN, JUNB, KBTBD11, KCNH2, KHDC1, KHDC1L, KHK, KIAA1671, KIF11, KIF14, KIF15, KIF18A, KIF18B, KIF20A, KIF20B, KIF21B, KIF23, KIF2C, KIF4A, KIF5B, KIFC1, KIT, KLF12, KLF2, KLF3, KLF6, KLF7, KLF9, KLHL4, KLRB1, KNTC1, KPNA2, KPNA3, KRAS, KREMEN1, KRT18, LAG3, LAIR1, LAMP2, LAP3, LARP1, LAT, LAT2, LAX1, LAYN, LBP, LCK, LDAF1, LDHB, LDLR, LDLRAP1, LEF1, LFNG, LGALS1, LGMN, LHCGR, LIG1, LIG4, LIMK1, LIN54, LIPA, LITAF, LMAN2L, LMNB1, LMO2, LONRF1, LPCAT2, LPXN, LRIG1, LRP1, LRRC42, LRRC49, LRRC8B, LRRK1, LRRK2, LSM2, LSM3, LY6D, LY86, LYAR, LYL1, LYN, LYPLAL1, LYST, MAD2L1, MAFF, MAGED1, MAGI3, MALT1, MAMDC2, MAML3, MAP3K5, MAP3K8, MAPKAPK2, MAPKAPK3, MARCKS, MARVELD1, MASTL, MBNL3, MBOAT2, MC5R, MCM10, MCM2, MCM3, MCM4, MCM5, MCM6, MCM7, MCM8, MCTP1, MCTP2, MDGA1, MECOM, MED12L, MED30, MEF2A, MEF2C, MEIS1, MELK, METTL4, MFHAS1, MFNG, MGST2, MIER1, MKI67, MLKL, MLLT3, MMRN1, MN1, MPL, MPO, MPZL2, MR1, MRPL47, MRPL51, MRPS18C, MRPS33, MRTO4, MS4A6A, MS4A6E, MTCH2, MTHFD1, MTHFD1L, MTHFD2, MTSS1, MUC13, MXD3, MYADM, MYBL2, MYCT1, MYEF2, MYL10, MYO1F, MYOF, NAF1, NAMPT, NAP1L1, NAPSA, NASP, NAV2, NBN, NCAPD3, NCAPG, NCAPG2, NCEH1, NCF1, NCF2, NCF4, NCK2, NCKAP1, NDC80, NDE1, NDUFAB1, NDUFAF2, NEIL3, NEK2, NETO2, NFAM1, NFATC3, NFE2, NFIX, NFKBID, NFKBIE, NFKBIZ, NHSL1, NINJ1, NIPBL, NKG7, NKRF, NLRC5, NME1, NOP58, NOTCH1, NOTCH2, NOTCH3, NPHS2, NPL, NPM1, NPM3, NPR2, NR3C1, NR4A1, NR4A2, NR4A3, NRARP, NRGN, NRM, NRP1, NRXN1, NSG2, NSL1, NT5DC2, NUAK2, NUCB1, NUCKS1, NUDC, NUDCD1, NUDCD2, NUDT12, NUDT19, NUDT4, NUDT5, NUF2, NUP133, NUP205, NUP37, NUP43, NUP62, NUP85, NUP93, NUSAP1, OAS1, OAS2, OCIAD2, OCRL, ODC1, OGFRL1, OIP5, OSBPL1A, OSM, OSTM1, OXCT1, P2RX1, P2RX4, P2RY14, PA2G4, PADI2, PADI4, PAFAH2, PAG1, PAM, PANK1, PAOX, PAPSS2, PARP8, PASK, PATZ1, PBK, PBRM1, PBX1, PCDH7, PCK2, PCMTD1, PCNA, PCP4L1, PCTP, PDCD1, PDCD5, PDE2A, PDE3B, PDE4B, PDE7A, PDGFRB, PDLIM1, PDZK1IP1, PEAR1, PER1, PEX11A, PFAS, PFKP, PGAM4, PHACTR2, PHF19, PHF2, PHLDA1, PHOSPHO1, PIK3AP1, PIK3CD, PIK3IP1, PIK3R5, PIM1, PITPNM2, PKD2, PKP4, PLA2G4A, PLAC8, PLAG1, PLAUR, PLCB2, PLCG2, PLCL1, PLCXD2, PLD4, PLEK, PLEKHA7, PLEKHG2, PLEKHO2, PLIN3, PLK1, PLK2, PLK3, PLK4, PLSCR1, PLSCR4, PLXDC1, PLXNB2, PLXNC1, PLXND1, PMCH, PMEPA1, PMF1, POLA1, POLA2, POLD1, POLD3, POLD4, POLE, POLE2, POLH, PON3, POU6F1, PPA1, PPAT, PPIC, PPID, PPIL1, PPM1H, PPP1R9A, PPP2R3A, PPP3CA, PPT1, PRC1, PRCP, PRDM5, PRDX1, PRIM1, PRIM2, PRKAR2A, PRKCA, PRKCB, PRKCE, PRKCH, PRKCQ, PRKCZ, PRKD2, PRKG1, PRMT5, PROCR, PRR5, PRRG4, PRRT1, PRTN3, PSAT1, PSD3, PSMB6, PSMD7, PSMG1, PTCRA, PTGER3, PTGR1, PTGS1, PTGS2, PTMA, PTPN12, PTPN3, PTPRE, PTPRF, PTTG1IP, PVR, PYGL, PYGM, QSOX2, RAB11FIP4, RAB27B, RAB31, RAB37, RAB38, RAB44, RAB4A, RACGAP1, RAD18, RAD21, RAD51, RAD54B, RAD54L, RAG1, RAG2, RAI14, RAN, RANBP1, RANGAP1, RAPGEF1, RAPGEF2, RAPGEF3, RASA2, RASA3, RASGEF1B, RASGRP1, RASSF4, RB1, RBBP7, RBL1, RBM47, RBP1, RBPMS, RCBTB2, RCC1, RCN1, RCN3, REEP4, REL, REPIN1, RFC1, RFC3, RFC4, RFWD3, RGL1, RGS1, RGS14, RGS18, RGS2, RHOB, RHOBTB3, RIGI, RNASE6, RNASEH2B, RNASEL, RNF122, RNF125, RNF130, RNF157, RNF169, RNF19B, RNF216, RNF26, RNH1, ROBO4, RORC, RPA2, RPP30, RPS13, RPS6KA2, RRAS2, RRM1, RRM2, RSU1, RTP4, RUNX2, RUNX3, S100A1, S100A10, S100A11, S100A6, S1PR1, S1PR3, SAMD12, SAMHD1, SAMSN1, SAT1, SATB1, SCAMP1, SCARF1, SCCPDH, SCLT1, SCN4B, SCP2, SCYL3, SEC61B, SELENBP1, SELL, SELP, SEMA3D, SEMA4A, SEMA7A, SEPHS1, SERINC3, SERINC5, SERPINA3, SERPINB1, SERPINB6, SERPINB9, SERPINF1, SET, SFXN4, SGCE, SGMS1, SH2B2, SH2D1A, SH2D2A, SH3KBP1, SHCBP1, SHISA5, SHMT1, SIK1, SIRPA, SIRPB1, SIRPG, SIRT3, SIT1, SKAP1, SKAP2, SKP2, SLA, SLAMF1, SLAMF6, SLBP, SLC14A1, SLC16A1, SLC16A5, SLC16A7, SLC16A9, SLC18A2, SLC22A3, SLC25A23, SLC25A24, SLC25A36, SLC25A45, SLC26A11, SLC27A2, SLC27A6, SLC30A4, SLC35D1, SLC35D3, SLC35F5, SLC37A2, SLC39A11, SLC40A1, SLC43A3, SLC6A15, SLC6A19, SLC7A11, SLC7A8, SLC9A7, SLC9A9, SLFN11, SLFN13, SMAD7, SMARCA2, SMARCA4, SMARCA5, SMC2, SMOC1, SMPD4, SMPDL3A, SNAP23, SNRPA1, SNRPD1, SNRPD2, SNRPD3, SNX10, SNX15, SNX18, SNX25, SNX30, SNX9, SOAT1, SOCS2, SOCS3, SOX4, SPAG5, SPATA6, SPATS2, SPC25, SPIB, SPNS2, SPNS3, SPO11, SPRED1, SPRY2, SQLE, SRGAP2, SRGN, SSBP2, SSH1, SSRP1, SSTR2, ST3GAL1, ST3GAL2, ST8SIA4, STAG1, STAG2, STAMBPL1, STARD10, STAT4, STIL, STK17B, STK3, STMN1, STX6, SULF2, SUZ12, SWAP70, SYCE2, SYK, SYNGR2, SYPL1, SYT13, SYTL1, SYTL2, SYTL3, TACC3, TACSTD2, TAGAP, TAMALIN, TAPBP, TASL, TBC1D4, TBXAS1, TCEAL8, TCF12, TCF7, TCF7L2, TCIRG1, TCN2, TCOF1, TCP11L1, TDRD5, TDRKH, TECPR1, TEK, TERF1, TES, TF, TFB1M, TFDP1, TFRC, TGFBI, TGIF1, THBD, THEMIS, THY1, TIE1, TIFA, TIFAB, TIMELESS, TIMM8A, TIPE1, TIPIN, TJP1, TK1, TKT, TLE4, TLR4, TLR7, TM6SF1, TMBIM1, TMC8, TMED5, TMEM120B, TMEM131, TMEM176A, TMEM176B, TMEM40, TMEM50B, TMEM98, TMSB10, TMSB4X, TMT1A, TNF, TNFRSF1B, TNFRSF21, TNFRSF8, TNFSF10, TNFSF11, TNIK, TNIP3, TNK2, TNS1, TNS3, TOM1L1, TOMM7, TOP2A, TOP2B, TOPBP1, TOX3, TP53I11, TP53INP1, TPD52, TPK1, TPX2, TREML2, TRIB2, TRIM14, TRIM16, TRIM37, TRIM46, TRIP13, TRPC6, TSC22D1, TSC22D3, TSHZ2, TSPAN14, TSPAN2, TSPAN32, TSPAN4, TSPAN6, TSPAN9, TTC27, TTC39B, TTK, TTLL12, TTYH2, TUBA1B, TUBA1C, TUBB2A, TUBB2B, TUBE1, TUBG1, TULP4, TXK, TXN, TXNL1, TXNRD3, TYROBP, UAP1L1, UBASH3B, UBE2L6, UBLCP1, UBQLNL, UCHL1, UCHL3, UCHL5, UCK2, UEVLD, UGCG, UGT1A10, UGT1A7, UGT1A8, UMPS, UNC119, UNC93B1, UQCRB, USP14, USP54, UST, UTP18, UTP20, UTP3, VAMP1, VAMP5, VAMP8, VAT1, VAV3, VIM, VIPR2, VKORC1, VLDLR, VPS13C, VPS37B, VWA5A, WDFY3, WDFY4, WDHD1, WDR62, WDR76, WEE1, WWC2, XBP1, XKRX, XPO1, XRCC2, XRCC6, XRN1, XRRA1, YBX2, YPEL2, ZAP70, ZBTB10, ZBTB16, ZBTB20, ZCWPW1, ZDHHC14, ZDHHC8, ZEB2, ZFAND2A, ZFP36, ZFP36L2, ZNF34, ZNF367, ZNF382, ZNF385A, ZNF521, ZNF532, ZNF57, ZNF608, ZNF700, ZNF831, ZNHIT6, ZRANB3, ZWILCH, ZYX
Column: pnas.2120787119.sd09.xlsx-Sheet_1-Unnamed_1

Genes (6): BAG6, C6orf47, CLIC1, GPANK1, MSH5, PRB3
Column: pnas.2120787119.sd02.xlsx-Sheet1-Unnamed_3; pnas.2120787119.sd06.xlsx-Gene_mutations-Subtype-Unnamed_1; pnas.2120787119.sd06.xlsx-Categories-Subtype-Unnamed_1

Genes (115): ACSM3, ACTR3C, ACY3, ADGRF1, APBA1, ATP10B, BCL2, C1QC, CACNA2D3, CADPS, CAT, CATSPERB, CAV1, CAVIN2, CD58, CD5L, CDK15, CLIC5, CNTNAP5, CSN1S1, DEPTOR, DIPK1C, DNAJC1, DYNLT5, EDIL3, ELOVL7, EPGN, ERMP1, EVX1, FAIM, FAM151A, FCER1A, FITM2, FOXC1, GALNT13, GJA1, GOLGA8M, GPR158, GRB14, GSN, HCFC1R1, HOXA11, HOXA13, HOXC6, HSD3B7, IFIT3, IL18, ITGA6, ITGB5, JCHAIN, KANK1, KCTD6, KIAA1586, KIF26A, KIT, LINGO2, LPGAT1, MACC1, MAG, MAP3K5, MB, MEF2C, MEGF10, MERTK, METAP1D, MMP28, MMP7, MMRN1, NCAM1, NGFR, NR2F1, NT5E, OLFML2B, PAQR5, PDGFC, PF4V1, PIERCE2, PLXND1, POLR1F, POU2F3, PPBP, PRR5L, PTGS1, RALB, RUNX2, SGCD, SH3TC2, SKAP2, SLC16A9, SLC22A10, SLC5A9, SLC9A7, SLCO2A1, SLCO2B1, SMAGP, SMYD3, SPATC1, STYK1, SULF1, TMEM132E, TMEM144, TMEM192, TMT1A, TMX4, TNFRSF10A, TNFRSF11B, TP63, TTLL6, UGT2B11, UNCX, VWA3B, VWC2, ZNF300, ZNF503, ZPBP
Column: pnas.2120787119.sd10.xlsx-Sheet1-Dataset_S10_Gene_sets_of_ETP_signature_and_pre-cortical_signature

Genes (123): ABHD12B, ABI3, ACY3, ADGRE2, ADGRG5, ARHGAP22, ASB13, BMX, BTK, C11orf21, C1QTNF4, C4BPB, CACNA2D4, CALHM6, CAV1, CCDC141, CCL1, CCND2, CCR9, CD244, CD33, CHRFAM7A, CISH, CLIC5, CMTM7, CTSW, CYGB, CYSLTR1, CYTL1, DENND6B, DHRS9, DPEP1, DTX1, FAM135A, FERMT2, FHIT, FOXL1, FUOM, FUT7, GAPT, GBP4, GBP5, GLYATL2, GOLGA8A, GOLGA8R, GPA33, GPR157, GRIK5, HGF, HLX, HOXA13, HRH2, ICOSLG, IFIT3, IL18R1, IL33R, IRAK3, IRF5, IRX3, ITGA9, KIT, KLHL13, LIF, LILRA2, LTBR, LY86, LZTFL1, MAN1A1, MEF2C, MGST2, MICAL2, MN1, MS4A3, MS4A4E, MYC, MYLK, MYO18B, NCF4, NUDT16, P2RY2, PARVB, PDGFC, PHLPP1, PIK3AP1, PLXNB2, PLXND1, PPFIBP1, PRCD, PRSS57, RAMP1, RGS1, RIDA, RNASE6, RUNX3, S100Z, SERPINB6, SERPING1, SLC2A5, SLC4A3, SOBP, SPARC, SPATA20, SPOPL, TAS2R43, TENM3, TIE1, TIMP1, TMT1A, TNFRSF10D, TNFSF10, TP73, TREML2, TRH, TRIM71, TSPAN32, UCK2, UGT2B11, UNC79, VSIR, YBX3, ZBTB46, ZNF793, ZSCAN9
Column: pnas.2120787119.sd10.xlsx-Sheet1-Unnamed_1

Paper: PMC9169777
